Source: Rummagene, which extracts columns of genes from supplementary tables. Genes are given as human symbols even where the study used another organism, and not in the table's order.

Genes (57): PPP2CB BCAM FH PSMD2 LIMS1 AFAP1L2 TGM2 TSPAN1 GMFB CLDN7 SLC39A6 CASK FARP1 EVPL SMC1A HPRT1 FTL GPX4 PRDX5 VSNL1 MCAM HSPH1 TJP1 FERMT1 STX4 SERPINE1 MTA1 RALB CYCS TUBB3 IDH1 ATP6V1E1 LAMA5 PLSCR3 L1CAM PLAUR PSMG1 CLTA ADCY1 ENO2 DOCK9 CD58 PSMD14 ABCB1 ITGA1 PFN2 RBM38 TACSTD2 CS PSMD3 FDPS GNG10 DKK4 WNT5A CORO1A ICAM1 PTPRE
Column: main.nxml--Gene_names
Caption: SERPINE1GNG10WNT5ACORO1AEVPLRALBFDPSTJP1GPX4GARSHSPH1FHFTLPTPREBCAMPSMD3PLSCR3MCAMTGM2ITGA1LIMS1AFAP1L2DOCK9TACSTD2PFN2CYCSRBM38CSPSMG1CLTAGMFBFARP1PPP2CBMTA1CLDN7SLC39A6ADCY1LAMA5TSPAN1VSNL1PLAURIDH1STX4PSMD2CD58PSMD14ATP6V1E1FERMT1ACTABCB1CASKICAM1SMC1AENO2HPRT1L1CAMTUBB3DKK4PRDX5

Paper: PMC8927999
